Paper: PMC10298507
Gene lists read by software from the paper's tables and supplementary files (Rummagene). Names were converted to human gene symbols, whatever the organism studied; row order is not kept.

Column: genes-14-01205.pdf-3-Unnamed_0
Genes (12): MT-ATP8 MT-CO2 MT-CO1 MT-ND4L MT-ND4 MT-ND6 MT-CO3 MT-ATP6 MT-ND2 MT-ND1 MT-ND5 MT-ND3
